Gene lists read by software from the paper's tables and supplementary files (Rummagene). Names were converted to human gene symbols, whatever the organism studied; row order is not kept.

Genes (24): IFIT1, TUBB6, RPS6KB1, GLT8D1, PON3, DCK, RNF213, ALAD, ISG15, ALPL, ZRANB3, CMPK2, DIAPH3, RILPL2, DDX60, OSTC, NT5C3A, IFIH1, DPCD, EDEM2, PGAM2, DHX58, DNA2, LRG1
Column: cells-11-03350.nxml--Gene
Caption: 34 annotated genes showed statistically significant differences in fold-change (p-values < 0.05 by t-test) (**Table 1**)  Proteins from B cells differentially expressed in between mice stimulated with and without imiquimod and positively selected with CD19+ surface markers and then with 1.5 times of change and with p-value < 0.05IFIT1IGHG3ISG15ALADOAS1APGAM2GLT8D1DIAPH3IGHV14-2SLFN1IGKV6-20IGKV5-39IGKV12-41DPCDLRG1DCKEDEM2RPS6KB1CMPK2DHX58DDX60RNF213PON3ZRANB3IGKV13-84NT5C3ATUBB6IFIH1ALPLIGKV2-109RILPL2OSTCDNA2TRIM34B

Paper: PMC9657434
